Paper: PMC6355829 (part 2 of 6)
Gene lists read by software from the paper's tables and supplementary files (Rummagene). Names were converted to human gene symbols, whatever the organism studied; row order is not kept.

Column: mmc5.xlsx-1_Meso_STO_treat_as_replicates-geneSymbol
Caption: value were discarded as supported by insufficient counts. Filtered AS events are collected in **Supplementary Table 2**  Supplementary Table 2Differential splicing analysis output (rMATS) in DMPM cells after 4h treatment with 30 nM Pladienolide-B
Genes (2477): DAGLB, RPL3, PFDN1, CRTC2, CREBZF, MRPL38, SGPP1, PDE4B, RNF14, EPCAM, PUS1, SEMA3A, CSNK1G3, EPS8L2, TIMM50, CARS1, RPS19, GUSB, RPS12, KRAS, PHKG2, CCN1, UBR5, YIPF3, ATXN7, MPPE1, ABRAXAS2, SEMA4F, CDC42SE2, HSPD1, NUP88, CFAP20, NIP7, EIF3M, MFSD8, TRMT1, NAMPT, TES, MTF2, USP47, HOXB3, ADD1, GEMIN7, OCIAD1, FLVCR1, TATDN2, TRIP6, ABHD17B, HMGB3, ESCO2, SFT2D1, PSMD8, RPRD1B, COL16A1, ZYX, DAPK3, FAM13B, METTL2B, BRF1, HSD17B12, CSRP1, FCHSD1, SET, RNF13, DET1, TRMT112, AUP1, SUPT5H, OTUD6B, PKM, CNST, SRSF4, CSK, DECR2, PHLPP1, ZNF707, UCK2, SCD, MAK16, COPB2, KANSL1, TMSB15B, ALKBH5, IMMT, EIF4B, CPNE1, PA2G4, FARSA, CREB3L2, ORMDL1, UPF1, RNF111, FIBP, IP6K2, RGS2, ATRX, NIFK, AURKB, MAP2K1, TINAGL1, CDC26, SEMA4D, SLC38A2, TBC1D25, VIRMA, SLCO4A1, ATF1, COQ10A, SYTL2, SPG21, GAS2L3, NLE1, SLC25A38, FRS2, PAK1, AKT1, IPO11, RHOT2, PDIA5, CSNK1A1, HDHD3, USE1, USP2, ERRFI1, ERLIN1, PPTC7, PCID2, MAP3K7, TIMM23, DMXL1, NUP62, THOC1, WAC, UQCRQ, MATR3, ST13, SCYL1, DHX9, GET4, ARHGAP29, CCDC66, SIN3A, HDLBP, SRRM1, DBNDD2, NELFA, IPO7, PIH1D1, RHOU, GORASP1, TSFM, GRPEL2, CCDC14, YAF2, BCAR3, POLB, ZNF766, KPNA3, NOP16, RND3, MYBBP1A, HNRNPC, BCLAF1, ZNF34, GGNBP2, PSMC3IP, PSMA6, PES1, KHSRP, CBR1, FOSL2, PHF3, FAM3C, FAM133B, MED13L, DNAJC14, C11orf24, SMC3, MAF1, HMGCR, RFNG, SLC25A11, WDR35, GMPR2, VPS13B, DHPS, POLR1C, PIGQ, SMURF2, POLR2E, GPATCH4, NBPF15, NCOR2, TYW1, CRKL, SNRPB, PARP2, NSUN2, RNF145, ARCN1, ANKS3, C1orf35, NAGPA, TOE1, GABPB1, NFYA, FIGNL1, PCNA, PTPA, SFI1, IFRD2, ENTR1, GPCPD1, ABT1, ARPC2, KCTD10, ATP5F1C, ZMYND8, DNAJB11, DCUN1D4, SAFB, UBE2R2, RPL10, MAP7D1, HSF1, MCL1, CEBPZ, BAZ1B, UBXN1, MDM4, PABPC4, NCOA4, ALS2CL, CHMP7, GOLT1B, NRBP1, TP53BP2, TARS1, ITPRID2, GON4L, VEZT, MRS2, SLC71A1, SIDT2, ZMYND11, MMS19, PTCD1, TMEM39A, SBNO1, KIF13B, SNRPG, ADAR, RNF169, LRRC75B, GSPT1, POLE, UTRN, CTR9, BRPF1, BRAT1, RPL30, NAPEPLD, ZMAT2, COQ10B, AKAP13, UBXN7, BCL2L11, RPL13A, KDM3A, KRIT1, LRPPRC, GNL2, TUBA4A, TLK2, CLK4, FDXR, IRF1, ATG14, LYPLA2, ZNF316, FZD6, HDAC7, DHX15, POLQ, RNF207, SF3B6, NIT2, CNOT1, BCL9L, DCLRE1B, NACA, DNAJA2, GFUS, URB2, CGAS, SPINT2, PCGF6, SETD2, SUGT1, TANC1, SHMT2, PPP2R5E, SCYL3, TRIB3, PRKCSH, DNAAF4, RPL37A, GPR108, STRN4, EWSR1, NOLC1, JMJD1C, ELOB, SHC1, PPP2R1B, EXOSC2, RNF8, XRCC3, PRKACB, ATG4D, ZMIZ2, AKNA, SKIC3, BIRC6, THADA, PWP2, AFMID, SLC35B1, ATF4, THAP7, RIPK4, HCFC1, DDX3X, RPL37, AIRIM, DDX11, ZBTB21, SART3, SNRPB2, PPARA, RABGGTA, GTPBP3, ZXDC, KMT2E, MTCH1, PACRGL, DMTF1, RPP30, GATAD2B, ACOT9, CDCA5, OLA1, TBC1D10B, BRWD1, TMEM18, CLK2, ZSWIM8, CTC1, MPDU1, LTA4H, ATP6V1D, RBM26, TPT1, ABCF2, ELL3, CDKN3, PRPF38B, PHF5A, MED17, TCERG1, SMC5, TUBGCP6, ZMYM5, ST6GALNAC6, NPM1, RNF4, TIPIN, CDR2, OSBP, EPC1, TNPO3, COPG1, TCIRG1, CHMP4A, VHL, IFT43, FGFR1OP2, USF1, ZNF136, GCLC, RPL17, PPIL3, GAPDH, UNC45A, SREK1, RAP1B, PRRT3, SRP68, CTDP1, PAK1IP1, MTMR2, MRPL20, CTDSP2, RBBP7, POMK, C19orf53, HNRNPF, ZNF267, DENND6B, TMEM214, GNL3, EIF3H, FAM32A, HNRNPK, PNPLA2, MIA3, CDC20, RACK1, GATAD2A, PIP5K1A, ATF3, PITPNM1, TJAP1, PLOD3, KCTD7, PHF19, ATG9A, PFKL, DDX39A, ROCK2, SLC35E2B, ZNF383, SMARCC2, DCBLD2, CAMTA1, PTGES2, TFAP4, OS9, UBE2J1, MRPL19, ADA, ATP8B3, ZNF598, CAMLG, THUMPD3, ANKRD13D, FAHD2A, TMEM234, BRIX1, CSNK2A2, WDR82, OGA, SGO1, ANXA5, BRIP1, MAT2A, POLR2C, HNRNPA1, MCRS1, MAP4K5, AKAP10, RPLP1, MIDN, TBC1D10A, SARNP, ZNF263, CCNF, CCDC174, RIOK2, HSPA9, ABCF3, EGLN1, MDM2, RPS21, ARGLU1, PXYLP1, SDF4, THAP5, SPAG7, PHTF1, ZFX, CCS, SCHIP1, UNC50, NIPBL, KAT6A, NT5DC2, LRIG3, ACTG1, RTRAF, POLR1A, GNAI1, WDR24, RNF181, PRELID3B, SUPT6H, SRSF1, CHD1, ELOF1, ZNF367, CTDNEP1, TMX2, INPPL1, ZCCHC10, ARRDC4, BDH2, ERP29, TRAF6, SNX10, EZR, VEGFA, RNF123, ZC3H18, OXR1, ARFGAP1, SLC7A6, INO80B, POLDIP3, TIPARP, CCNL1, ACVR2B, PAPOLG, LIN54, NAV1, RAD23A, SRSF6, YY1, NRAS, ZNF184, MFSD2A, EFNA1, TRMT2B, VAPB, FLII, CCNH, MAP3K2, LEMD3, TIMM8B, ABCC5, NUP54, PHF23, CCDC78, ARID2, WDR18, PDE12, ZKSCAN8, MRPS22, ATXN7L3, LRP6, DDX23, ARPP19, GAPVD1, NOC2L, PSME2, EXOC3, FNBP4, TIMM17A, PFDN2, HSP90AB1, RBM33, FXR1, RPL24, KARS1, ARSJ, FAF2, C5orf24, AP4M1, UPP1, RPS26, RIGI, EMD, LSM14A, VPS26C, BMS1, EIF3F, ECPAS, GNE, NRIP1, TMEM62, ZNF639, ZNF430, CYP2R1, MLLT10, PI4K2A, ZBTB17, TSC22D2, KIF18B, CHMP2B, ELOA, ADRM1, PPIF, SAAL1, SFXN5, AXIN1, BRD9, MARK3, NEK11, SP3, NR4A1, NOSIP, TPR, TBC1D8, ATP1B3, FBXO33, TMBIM4, ZMYM4, GNAS, HYCC2, ACIN1, ZC3HAV1, PAF1, YTHDF1, RAB8B, MFF, RPL27A, TSPAN5, BCL2L2-PABPN1, ARF4, NKIRAS2, CUX1, NR4A3, QTRT2, NTAQ1, FXR2, SUN2, UBA5, WDR1, DUS1L, PRPF39, PSMD12, CHEK1, DERL2, ZSWIM6, CHD8, TCEAL1, PLEKHG3, NR1H2, PRMT5, PPM1D, PPP4C, CDCA8, INTS6, PPP4R3A, UTP14A, DKK1, TOX4, BCAR1, CCDC43, WDR45B, EIF4A2, PSMD11, KAT5, DNAJB2, CCDC51, BAG4, CLN3, PSMC4, CBX6, ZNF23, PITPNB, CBLL1, ATP2B1, RAPGEF2, CXXC1, ESS2, ETV3, ILK, PSMD4, AMMECR1L, ABCC3, EXOC7, ASXL1, EFHD2, RPS11, MAD2L2, EIF4ENIF1, KXD1, NDUFA8, CCDC68, RECQL4, MIER3, RBFA, MLST8, MAMLD1, HNRNPD, TRIP10, RPS27A, RDH13, NFE2L3, FSAF1, METTL22, FGD3, WDR74, ARL6IP4, USP10, CDK12, PRPF3, TMEM184C, SF3B2, CCNE1, POLK, RNASEH1, DDX20, IRF3, SLC25A22, CSF1, MARK2, ZNFX1, RMP64, RAB30, KLF5, PSMB5, ZNF484, PAFAH1B1, MYNN, DGCR8, RPS9, LENG8, EIF2B2, APEH, TSC22D1, POU2F1, BCL6, LIN37, LONRF3, PANK2, MRPS23, SAR1A, SYNCRIP, MACF1, HSP90B1, ZNF518A, CC2D1A, RSRP1, SH2B1, RPL35, SRSF5, UBAP1, FIP1L1, F3, RAB4A, MED13, SMARCAD1, ARFIP2, ALDOA, MTX1, CLPTM1L, NAA50, CCT5, NSD3, SLC22A5, RBBP5, PRRC2B, GGA1, NOL9, DNTTIP2, SIRAL1, NSD1, LMNA, CALM3, ZNF701, DPP7, POLR2I, PGAM1, VCP, ILF3, PFKFB3, CCNT2, HBS1L, FOXO3, CYREN, HMGN2, PRPF18, ATG16L1, KMT2D, TPCN1, TPRKB, ZCCHC8, EMC9, DDX55, C2CD2L, MAN2B1, RAB11FIP1, PTBP2, ZNF615, NDUFV3, RANBP3, B3GALNT2, ATG5, GTPBP4, CD151, IGF2BP2, NAA25, CCDC24, COPS5, SRSF3, UQCRB, ACTB, SDF2L1, DNAJB6, METTL5, CLUH, ORC1, YBX3, NAA60, SEC61A2, YIPF5, CLIP1, CDC40, WAPL, RO60, EXO1, SLC35F2, THUMPD1, ASNSD1, HMGXB3, PPRC1, FAT1, RPS4X, RAD52, RBM22, TUBA1B, PSMD13, ZNF232, SCAMP2, LRRC59, DMAP1, MBD6, WDR75, PARD6G, WHAMM, GGA2, CYCS, MAN2C1, GPS2, SSR3, UCK1, UGCG, RPRD2, NDUFS3, NET1, CHMP2A, CDC45, DBR1, CASP2, ZFAND5, IDH3B, SLC25A33, HNRNPDL, TLE4, ALAS1, CBL, PHF12, CAPZA2, ATG13, ZC3H7A, CMC2, SIRT7, HERPUD1, PLK4, PPP4R2, SLC3A2, TRIM5, CACYBP, PTGES3, SLAIN2, SINHCAF, ATP6V0B, POGZ, LDHB, PRP4K, TTLL3, SLC25A26, PSMC5, WDR81, BBS2, YTHDF2, LYSMD4, USP6NL, WDR19, DDX24, ATG4B, ZC3H11A, CROCC, AAMP, TAMM41, CD46, TRNT1, CCDC157, RPP14, WDR4, MKI67, MCAT, HIPK3, WNK1, RBMS1, MBNL1, GBF1, G3BP2, TEPSIN, CCT2, BRAP, DPH3, NT5C2, USP3, RAD23B, CCAR2, ZKSCAN5, RBMX, PELI1, DHRS1, FNDC3A, CENATAC, COMMD4, LRCH1, DCAF12, RRM2, IL12A, RPS16, NOL8, TRIM28, NEK7, FDX2, NAA15, MRPS35, DLG1, MRPL4, PPAN, FAR1, SERF2, EAF1, OGT, RNF40, HSPA5, NAA30, NAXD, PPP6C, BPHL, HELZ2, B4GALT4, HAPSTR1, JOSD1, IFT122, ZNF207, SAT1, PRR14, EIF3D, LUC7L3, SMARCE1, RIT1, SERINC1, YME1L1, BANF1, QTRT1, CIRBP, COX20, RNF25, APEX1, SLC25A37, PSRC1, ORMDL3, MARCHF5, WDR11, JADE1, DOP1A, MSTO1, SBNO2, EIF4A1, RICTOR, RTN4, RPP38, SLC29A4, RABGGTB, ZNF3, SMG5, FBXW7, MET, CPSF7, IDI1, SSRP1, GOPC, PTCD3, CREBBP, PANK4, HP1BP3, ACAD11, PIGS, TCF7L2, SOD2, RAPH1, ZNF160, ALG2, AMPD2, DYNLL1, CDIPT, PYCR1, ZNF408, ATF7IP, PTMA, CANX, KRT80, ORC4, SHOC2, CXCL3, ANLN, TMEM222, NDUFV2, BRD4, KLHL20, EIF3E, NELFCD, MBD2, TRIM8, FKBP2, NMD3, GRB7, SRRM2, RFC1, E4F1, RELA, PARP14, NUP153, CDC25A, DCAF17, TRPM4, EXOSC8, MED15, TTF1, INSIG2, DRG1, HAX1, TRA2B, TAF6L, NAGK, ETS2, EXOSC3, KDM6A, HNRNPH1, HDAC1, NR4A2, IGHMBP2, EXOSC9, RUSC1, SF3A2, RPS6KB2, ARHGAP5, FDFT1, KRR1, CCNA2, BTN2A1, FASTKD4, STX18, RAD21, PATZ1, ABCD4, CNBP, U2AF1, HDAC6, STX4, ESCO1, DDHD1, CTDSPL2, LAMB3, TIA1, COASY, VPS4B, XBP1, NEURL4, RPS6KL1, UBE2D3, NME6, FOSL1, NOAZFP, RPL18, YRDC, CUTC, CCDC120, COPS2, BOD1L1, CRYBG3, TAB2, NABP2, MAP3K1, ITGA2, SPTBN1, NUP35, GUK1, GTF3C4, ZNF317, PROSER3, ADCK5, GBA1, WDR73, LIN7C, ZNF217, PLK1, CELSR3, C1QBP, RANBP1, SAMD8, PXN, DDX21, RPL13, EGLN2, RPS6KB1, AKAP8, BAP1, LDLR, LSG1, PRPF8, LSM1, TAF1C, RSRC2, AKIRIN1, INO80, SPATA20, RPUSD4, SMYD2, CHD2, CNN2, C18orf54, SCAP, VEZF1, SMIM7, MCMBP, FAM219B, LTBP4, CDCA3, ANKRD13A, PIM2, EIF5, NGDN, MKNK2, NAB1, PLXNB2, HELQ, UBXN2B, NUAK2, CDC16, SPAST, RHEB, RNF138, TFRC, SLC25A3, SH3BP4, PPHLN1, VPS37B, PASK, UBA52, DDA1, NTMT1, HDHD2, MRTO4, MLXIP, G2E3, ACTR3, MRPL51, RBM5, PFAS, TNK1, MTA1, HEATR1, BSDC1, ZNF213, RBM8A, ARHGEF7, PDS5B, SPRED1, ZNF44, CYBC1, SLC2A11, SETD1B, HMGXB4, CCDC137, LUC7L2, LPCAT4, CARS2, RPS2, NOL3, EPHA2, MRPS2, ADM, SH2D3A, TRAPPC2, TMEM87A, XPO1, SLMAP, LRRC42, MIDEAS, POMT1, TNFRSF19, SREK1IP1, AP1G2, SGK1, CMTR2, PHAX, NEDD4, SH3BP5L, ZNF446, EIF2B4, TNRC6C, PEX1, PHAF1, AKAP8L, GNB2, H3-3B, CNOT3, NUFIP2, RIF1, ARIH2, FGFR4, CDC6, SUN1, ABHD10, ELF2, SMAD5, UBXN6, FANCG, SRPRA, INTS11, NKTR, ATXN2L, VOPP1, DEDD, RAB21, TRAF4, TACO1, CENPA, PHB2, REPIN1, EIF4G2, PDHB, KIF22, CDK2, MSL3, PSMC1, ARHGEF18, LAS1L, AREL1, VPS11, MORF4L1, ZNF764, GUCD1, SPOP, MYL6B, REXO2, METTL23, LMO7, ZNF652, SCAF8, GSK3B, DDX51, BBOF1, COMTD1, ZNF687, SIK3, ZFAND2A, MALSU1, KPNB1, AK2, MTIF2, FAM76B, LRR1, ABHD5, JAG1, CD55, CCT4, TRAPPC14, NIPA2, MRPS11, TESK1, MBD1, PRMT9, CKAP2, IRF7, ELP2, XRN2, DUT, DPF2, DCAF13, PSMD7, PPP2R2D, LCLAT1, DYRK1A, UBE2G1, SF1, CDC37, CLPX, BIRC2, GLIPR2, ZFP91, CNOT2, SAP130, MLH3, CLK3, EFNB2, ODC1, TOMM40, MARF1, AHI1, UGT8, SSB, CERS2, SOD1, EDC4, DLG3, WSB1, ZFAND1, DENND5B, CDK5RAP3, UHRF1, RHOC, TONSL, TIMM21, RPL4, BTF3, HSPA8, FBL, NUDT22, IFRD1, VDAC3, CHPF2, CDK16, NARF, DTL, UBE4A, PROSER2, MDN1, DNAJA1, TNFAIP2, PDCD10, ZNF286A, KLHDC2, WDR3, ERMARD, PTBP1, ZNF121, GGA3, CSDE1, SLC67A2, DDX6, PSMD1, RAD9A, GZF1, GPBP1L1, USP9X, SMG7, STOML2, USP7, SLC39A9, USP38, XPOT, TUBB4B, ACSL3, MRPL55, ZNF800, ZSCAN25, MAP1S, VDAC2, DUS3L, ADAT1, LUZP1, RPL15, RPL9, ARAP1, OXSR1, SCAF4, GLG1, BMI1, CLINT1, GID8, PNN, FRMD6, PSMD2, KMT5C, SEMA4B, HMGN1, VIM, SERTAD3, PPIE, TNFAIP3, NKAPD1, LSS, MAP3K21, PHIP, PISD, PRKCD, MYD88, ACADVL, COPS3, RPL41, ABL1, CELSR2, ELF1, ATP6V0E1, RNF38, ICOSLG, OBI1, RFWD3, PAIP1, HCCS, C8orf58, AUH, GDE1, PDLIM7, CREB3, U2AF1L4, KLHL21, STRN3, MRM2, MIS12, AMOTL2, DDIT3, SHPRH, OSER1, HEATR5B, DDX60L, PNPLA8, UBTF, RNF44, POM121, NXF1, NFKBIA, DHX38, ZNF638, BTBD3, UTP25, RBM7, RPL5, C14orf93, RIOK1, FOXJ3, SRCAP, CELF1, ABI2, CYTH2, PCBP2, RNF126, PRKAB1, WIPF2, USP14, THRAP3, BAZ2A, ANKRD10, HBP1, FTSJ3, INIP, CCDC6, TJP1, ARRDC3, FOXN2, CBX8, ZNF692, IL17RE, MMADHC, ANKRD42, SLC26A6, CRIM1, SHFL, SETD4, TRMT6, CNOT6, QRICH1, WRAP53, SELENOS, B9D1, KPNA6, IRF2BP2, ABHD17A, AP1G1, TMOD3, CYB5D1, CNEP1R1, ZNF593, YTHDF3, KIF20A, ZNF283, RBPJ, RAB24, HEATR6, BUD31, PTP4A2, HELZ, AHCTF1, SSBP4, ICMT, EIF3B, NFKB2, CYBA, PPIG, AZI2, MAP2K7, POLR2G, RIPK2, ZNF7, HECTD1, HIF1A, E2F6, CKAP2L, FBXW5, REX1BD, MIB2, GTF2F1, C9orf85, PSMD14, IFFO2, CKB, ARID1B, SYNE2, NOM1, MAP3K4, CENPL, METTL3, ARHGEF12, NCK1, UBE2K, UBE2Q1, ABHD11, WDR47, RAPGEFL1, B4GALNT4, IPO4, DCAF15, MICALL2, ATXN7L2, CCNT1, ADNP, ILKAP, PIDD1, TBL2, CNIH1, ZNF512B, MGST1, PIP4P1, CASP8, SP100, TM7SF2, USP8, RNF7, HEXD, MYL6, RPS3, MGAT4B, RPLP0, KDM2B, SNRPA1, DIP2B, KIAA1958, GRSF1, ARHGAP21, FAS, THAP12, HARS1, FAM3A, GIGYF1, RSL24D1, CMTR1, TJP2, PRMT3, USP21, TCP1, SPSB3, CUL7, DONSON, PDSS1, KDSR, MAEA, ARID4B, KHDC4, NPRL2, SHROOM3, CCDC186, ZWINT, RAN, ELAC2, GRN, OGFOD2, FMR1, MCM9, WTAP, ZNF12, UBL3, KDM5B, DNAJC11, PLEKHA3, AMD1, EEF1B2, HMBS, TPM1, RPS20, ZNF165, UAP1L1, EREG, MXD1, SOCS2, MSANTD3, PQBP1, OGFOD1, ULK3, NAT9, OSBPL1A, CDK4, PPIB, MTUS1, CHD9, GSTK1, KDM5C, KAT2A, ST7, PTCH1, GRHPR, UBXN8, CEMIP2, TPRN, KIF5B, TTC31, TFIP11, MED8, EYA3, TACC2, KMT5B, RAD54L2, FBXO44, KMT2C, MAN1B1, MTA2, WBP11, TM7SF3, ETF1, SERP1, NCOA3, DVL2, PTBP3, MAP3K9, SMARCA5, LATS1, CARD19, CTU2, DDX47, IMP4, FAHD2B, TRMO, PTGES3L-AARSD1, NSMF, GPC2, SLC25A36, SEC14L1, SLK, STING1, OSBPL7, TMEM147, ITPA, MRPL28, UFD1, DTX2, PSMC6, CCNL2, RELCH, PRPF4, MZF1, AAMDC, KMT2A, SPMIP4, PPP1R37, NPEPPS, STX10, MRE11, FBXL5, OSGEP, SERHL2, UTP15, RPGR, CHRD, MIEF1, RNF220, SPRTN, NUFIP1, RACGAP1, RFK, MCM4, MDH2, EIF3I, ARHGEF26, SRSF11, JMJD6, TRMT2A, MAP2K3, CXCL8, ZPR1, USP12, POLR1B, NCBP3, DNMBP, CCDC9B, HYOU1, TTC5, ITGA7, TNFRSF10B, MEF2D, CFL1, PSMC2, TOP2A, SUPV3L1, ZNF776, BLTP2, ARRDC2, UBE2T, ZNF189, MAT2B, ZNF146, GRINA, NUMA1, MANF, SRP14, KRI1, URGCP-MRPS24, SUPT7L, F11R, ARL16, EIF1, DCP1A, AFTPH, LIPT1, UMPS, AP3D1, MCM2, EIF4G1, TLE3, DNAJC21, FAM241B, UBR3, PUM2, ACTR3B, ACVR2A, UPRT, DENND5A, TM4SF1, CEP78, HELLS, GDI1, POM121C, ATP6V1G1, KMT2B, PCGF3, RPA2, ABI1, RPS6KC1, CYP1A1, CAV2, TMEM218, TSSC4, CHUK, SPIN1, EEF1A1, HNRNPA2B1, NUF2, PRPF40A, SAMD4B, SMAD6, USF2, ZRANB1, INTS13, DUSP11, PREB, COX4I1, NUP50, ATR, TSEN54, PELP1, BMPR1A, MAPK7, TAF1D, USP42, LGR4, PDCD6, KIAA0232, TGS1, PSMB4, EEA1, PLPP3, TNRC6A, FTH1, ELF3, TIMELESS, SS18, ZNF92, PER1, PRRC1, MIF4GD, RAB22A, DRG2, MAPDA, PCNX3, KRT18, C1orf216, THBS1, ANKZF1, ZNHIT6, SYVN1, POLG, KIF23, ATP5MJ, PSMA4, NOL11, RIC8A, BCS1L, CDK11A, VMA12, RGS19, TMEM259, TTC9C, RLF, PLEKHB2, GPATCH2L, GCNT3, RPL26, PANX1, FASTKD3, LRRC45, DOCK9, PRC1, TSR1, CNOT8, ACOX1, EIF3A, NOB1, E2F8, ANO6, CASKIN2, PSME3, DDX56, CGRRF1, KANK1, NSA2, SMARCD3, XRN1, CPSF1, PDXK, CSTF1, SUGP2, PLK3, GPS1, SNW1, ATP5F1B, CWC15, ANO9, PPP2R2A, MECOM, ATAD2, ANXA2, URGCP, COIL, NT5DC3, STT3A, BCOR, GNA12, SHISA5, CHD4, TUG1, COX16, KANSL2, IFI30, KCTD20, CLTC, MLX, PHACTR4, TMEM106C, MYG1, RREB1, BRD3OS, ABCE1, CIT, PRELID1, PALB2, NFIB, EIF3L, UBE2C, BTG3, SAT2, WDR20, NEK9, NEK1, ZNF584, RARG, HNRNPM, SMAD7, PCNT, TMEM43, ZBTB35, UBR7, METTL14, NUP98, HSPH1, METAP2, HAUS5, MOSPD3, HTATSF1, SLC2A1, DCXR, SLC25A39, PMPCB, PAWR, RASL11A, SIRT1, TRIM33, PPP1R9B, SPATS2, CDCA2, AP3M1, STAM, INTS3, ZBTB24, KIAA1671, DPH2, ARF1, ZNF462, HUWE1, NDUFAF5, NDUFA10, SPEN, L3MBTL3, ZNF691, FHIP1B, GMPPA, GPATCH3, DIDO1, CIBAR1, DDX49, CIAO3, GSDMD, PSMA2, CNOT9, TMEM183A, HSF2, AXIN2, GPBP1, KLC2, RPS7, ANXA1, MCPH1, USP53, TUBGCP3, FUS, LUC7L, PPAT, EBF4, PNP, SEMA3B, DIMT1, PCSK7, SETD5, ZNF431, ARFGAP2, PLEC, FOXK1, KCTD6, TNIP2, DCP2, MSRB1, RWDD3, ACP2, NME4, CEP83, ENDOV, GPATCH8, NUDT21, SAP30BP, STK16, CENPT, CAMKK1, NUCLEOLIN, ING3, MARCHF6, MLEC, ZNF669, C1orf174, ATAD3B, PHF21A, MAN2A2, NDUFS8, ALKBH2, ERBB3, TBC1D20, SKA2, JTB, MRPS18A, DMKN, TRA2A, GTF3A, HMG20A, MMS22L, BECN1, ZFPL1, DALRD3, KLF4, KLHDC4, TM9SF3, PPIA, MSI2, PNKP, DRAP1, GTSE1, C5orf22, STRAP, ARFGEF1, IL17RB, C6orf62, HMG20B, FLAD1, TFCP2, USP37, RBM39, MITD1, APH1A, ZZZ3, LTBR, ABTB1, TCEAL9, ASB7, VPS51, PRRC2C, FASN, VTA1, PSMD6, THOC6, SF3B3, FAM151B, TNFRSF25, DYNC1I2, PAQR3, ADCY3, RRP12, IKBKG, MAPK6, NDOR1, SURF6, POLR2B, CCDC88C, PMAIP1, MRPL23, NAA16, BRD8, HNRNPH3, CNKSR3, RIPOR1, RPN2, CCDC138, RANBP9, KIAA1191, WDR90, ING4, RAB1A, H2AZ1, CHMP1A, YAP1, CHORDC1, STIL, BHLHE40, RPL14, INTS12, ZZEF1, NCOA6, RPS27, MED6, DYNC1H1, ZNF181, IST1, ARK2N, BOD1, TTK, SPAG5, MRPS15, ATP6V1B2, VPS28, MZT1, B4GALT5, OCLN, HDAC3, ORC5, GPRC5A, ZNF473, CCDC59, SIK1, WEE1, PRPF38A, ZKSCAN2, CDKL1, NDUFS7, BZW1, POMT2, ZNF266, WDR59, NRBF2, HNRNPU, ZNF561, SAMD4A, NCAPH2, CCNB1, SNRPD1, TCF12, CAPN2, PWWP2A, RAF1, WDR43, SENP6, SMPD4, ARL5B, SMAD1, SMC2, WDR45, HGS, COQ8A, CCT6A, ESRP2, PTPN12, PACC1, TXNDC11, RBM17, SLC12A4, TAF6, PATL1, DSN1, ENC1, ACTR8, ZSCAN20, CPEB2, IARS1, RCHY1, PLK2, HECTD3, U2AF2, KLF10, TAF1A, FIS1, HFE, MTG1, SLC39A11, IMPDH2, PTPN4, IVNS1ABP, PIAS1, SMTN, STARD4, HDGF, YTHDC2, RSBN1, SAV1, ANKRD13C, YWHAE, COL7A1, RPAIN, CORO1C, MAGI1, ZNF24, RECQL5, NUP155, SPTAN1, CSNK1D, SH3TC1, CREM, GTPBP2, FLOT2, RLIG1, KPNA2, ZCCHC2, IMPA1, ZBTB10, ZNF451, PDIK1L, ARHGAP11A, KITLG, FBF1, FAM199X, ATF2, LBR, VAPA, SERPINB1, RASSF4, CALB1, MSL1, RRP1, ARHGAP32, ZSCAN29, RPS15A, PRORP, PAGR1, NOL6, HNRNPL, PLAU, PCYT2, RELT, TNPO2, MRPS30, DUSP18, EIF1AD, PKD1, MISP, ILF2, KCTD15, BZW2, POLR1E, STARD9, RNF20, ENGASE, TFAM, ANKRD28, MLF2, STK38L, LEMD2, UBE2N, BBIP1, NOP56, LZTR1, RMC1, TCEA2, CCNK, PTP4A1, RNH1, BROX, NOP58, ILRUN, TNFSF9, ANAPC5, RBAK, CALR, SBDS, LARP1, EIF4A3, TPX2, TRIM41, MCM3, TUSC2, DDX41, DNAJC8, CDK8, KRT8, TMEM41A, LTAP1, ARVCF, SRRT, PABPC1, CPSF4, ITGA3, LARP4B, CAMSAP2, EIF1AX, NABP1, ZFC3H1, KATNIP, BAZ1A, HNRNPLL, CKAP5, DENND4B, PPP2CA, CHTOP, STRN, CXorf38, FAM50A, SERBP1, ARHGDIA, CDC5L, TMBIM1, ROBO3, UIMC1, EDEM2, CCNDBP1, RBM3, UFM1, NOP2, ZNF169, DDX5, CTCF, ZC3H14, ZNF714, ARHGEF2, NARS1, SATB2, ATP2B4, YDJC, FTSJ1, THAP1, DYNC1LI1, ZNF148, SMURF1, UAP1, MORC3, GPAM, ARHGAP35, SNRNP200, RPS15, HSD17B10, MRPL52, TMEM161B, RIOK3, ATF7, RCOR1, CC2D1B, BYSL, CEP170, LRRC57, API5, SNX17, TOP1, MRPL15, ATP11A, SDHA, LTN1, ITGA5, MCM7, PCGF5, CDC42SE1, EXOSC10, PARP8, CDKN2AIP, BTBD10, AZIN1, PSMA7, BRD1, NFKBIE, ZBTB40, DCTN1, KIF11, RPS25, EXTL2, LSM14B, NMT2, RPL12, RPL7A, UNC119, NCAPD2, PNISR, EIF3G, DKC1, MFHAS1, DOLPP1, DUSP5, UBE2G2, DDX19A, MIER1, METTL17, EIF5A, ALKBH3, PDZD8, CENPC, RETREG2, VPS18, NADK2, UBE3C, TLK1, KLHL42, CCDC163, BCCIP, CSNK1G2, NR2C1, PTTG1, TMED9, REV3L, XAB2, CCT7, IQCB1, APBB3, PLPBP, NSUN5, METTL16, SKA3, TRIP12, CCDC12, LGALS8, COQ6, NEK2, POLE3, ABL2, TNFRSF10D, PAXBP1, EBNA1BP2, CTPS1, CS, RPL28, SLX4, MT1E, RBM25, TIMM44, SLC25A16, RRP7A, HDAC10, SNU13, SRSF7, OSBPL3, CLK1, ECT2, CAND1, NOP53, PXMP2, TUFT1, ENTPD7, LDB1, TTC23, SART1, ID3, RPL10A, UBN1, FAN1, MCOLN3, COA8, GLUL, NUP58, SLC20A1, KAT6B, NRBP2, E2F4, ESYT1, TASOR2, MRPL21, RRN3, ANKRD17, FBXO7, ARL8A, ATP2A2, GIGYF2, SIM2, MUS81, ZNF205, KPNA4, BCKDK, G3BP1, PDGFA, TACC3, ALYREF, MPND, CWC25, DHX8, FBXO5, SLC25A10, SUOX, BRMS1, DBF4, RPS28, PUM1, RPL7L1, DPH1, ENTPD6, SF3A3, VWDE, RPS3A, SCARB1, N4BP2L2, NGLY1, RPL31, GNG5, PDIA3, PRCC, SLC5A6, SF3B1, BUB3, ZNF384, EIF6, MBD5, GRK2, CYB5A, CAP1, TIAL1, ATP13A1, EDRF1, EOGT, IRF9, SEC62, MIMS1, KIF21A, RFC2, CHKB, CDAN1, B4GALT3, GABARAP, EMG1, ZDHHC7, SMYD5, LRCH4

Column: mmc5.xlsx-2_Gene_list_replic-PLAU
Genes (1279): AUP1, PTPA, NUP98, PRPF38B, TOX4, ABHD11, RHOT2, NET1, CDIPT, PHF23, FNBP4, SF3B3, LRRC42, RACK1, HSPA8, FTSJ3, SNRPA1, POLR2I, CDC20, PPAT, MYL6B, AMOTL2, RNF8, MZT1, MANF, CRIM1, ABCE1, MAF1, PABPC4, CHEK1, TCF7L2, TACO1, BAZ1B, THRAP3, SBNO1, CSRP1, FOXN2, RGS2, COPS2, NEK2, FAR1, MATR3, HNRNPDL, GID8, GSTK1, PRKCD, TSR1, TRA2B, EEF1A1, RPS28, PHAX, ATG4B, SELENOS, BZW1, MCRS1, PPAN, BRMS1, DDIT3, UBE2R2, CWC15, FANCG, OSGEP, POLR1B, CDC5L, CLTC, ILK, LSG1, FAM3C, CAV2, CNOT9, RBM39, SDHA, PAF1, PIP4P1, HDLBP, PRORP, VAPA, PES1, SF3A3, CBLL1, CD151, KAT5, KLF5, RUSC1, MLST8, PAK1IP1, LUC7L3, KRAS, NR4A1, TJP2, MCMBP, UAP1, PHKG2, U2AF1L4, ALKBH2, RPL5, LRR1, ANKRD17, DDX19A, PROSER2, PPIF, STRN4, POM121, TFRC, RPAIN, HDGF, QTRT1, VPS37B, GPATCH2L, ALYREF, NOC2L, ESYT1, ADRM1, LMNA, WIPF2, NELFCD, MRPS18A, DDX6, SRCAP, DRAP1, PHF5A, PKM, PANK2, CENPT, NARS1, RHEB, GOLT1B, CFL1, FAM50A, RNF7, UBXN6, RPS25, RPL27A, INTS11, ABL1, PMPCB, MRPL20, NOL11, SUPT7L, CCNB1, PSMD6, TAF1D, RFWD3, PABPC1, LTAP1, CHMP1A, EIF3E, MEF2D, GNB2, MPDU1, MAK16, CPSF7, TSSC4, EIF4G1, RAD23A, SCARB1, VDAC3, DDA1, MORF4L1, FXR2, MAT2B, EIF3L, DNTTIP2, HAPSTR1, NAT9, PSME3, DPF2, HARS1, SF3A2, HECTD1, CGAS, ZBTB21, RPL18, HMGCR, PPP2CA, QRICH1, RPL35, KIF20A, ICMT, AHCTF1, NDUFA10, CXXC1, ANKRD13D, EFHD2, SBNO2, FZD6, PTMA, DDX56, RPLP1, HSP90AB1, SFT2D1, SMURF2, ANAPC5, HSP90B1, SF3B1, HCFC1, RNF40, EIF1, PPIE, CCN1, UFD1, PRELID1, CCT7, INTS3, BRD8, CDK16, SLCO4A1, PWP2, UTP14A, STRAP, TINAGL1, EPCAM, APEH, KPNB1, TMEM147, ATP5MJ, TM4SF1, OSER1, UQCRB, RPL37, KLF10, SUN2, TOP1, TSC22D1, WAPL, FAM133B, RNF220, MRPL21, TMX2, SAAL1, WDR18, IFRD1, H2AZ1, MED8, PPIB, SRSF6, ZPR1, CCNA2, SRRM2, GTPBP4, ITGA3, FIBP, E4F1, UBE2G1, FUS, LTBR, IPO4, HBS1L, SRPRA, SRSF3, SLC25A3, NOB1, BECN1, CANX, C1orf174, DHX38, SNX17, ZFP91, COPS5, AAMP, PRRC1, RRP12, GRK2, PAK1, RNF126, ZNF692, PNISR, NUFIP2, DIDO1, WBP11, SOCS2, PRCC, PAIP1, XPO1, RAF1, CCDC14, EMC9, ZMYND11, CTU2, SDF4, OS9, LBR, KLHL21, ATP6V1G1, CNBP, NIP7, MARCHF6, CD55, OGA, MAT2A, SLC2A1, BANF1, NBPF15, WDR11, AKT1, TACC3, NFKBIE, SAP130, FAM199X, HGS, SCAMP2, STT3A, UBE3C, KITLG, SRSF5, FASTKD4, COPS3, FBL, CXCL8, IFRD2, RBM3, PSME2, CBR1, HNRNPD, ERP29, CNN2, NDUFS8, ACTG1, PUM2, AK2, NOP16, SMARCA5, WDR74, KPNA2, ABI1, HMGN1, UPF1, HDAC1, MRPL23, PIP5K1A, TRMT1, PTP4A2, TJAP1, SF3B6, PPP4C, CHUK, CSNK2A2, ZNF317, SNU13, ATF4, SLC38A2, CHD8, RPLP0, NIPA2, CNIH1, TUBA1B, IDH3B, DPH1, RABGGTB, ZNF207, DCAF12, GATAD2A, RPS15A, CAPN2, EXOSC2, PRP4K, STRN3, RSL24D1, EXOSC9, RBBP7, PNN, MAP4K5, TM9SF3, XAB2, EGLN2, PSMC1, ARHGDIA, PDCD10, LTA4H, EPS8L2, PPRC1, BCCIP, PDIA3, GNL3, ANLN, TRIP12, TMEM214, XRN2, ANXA5, NDUFS3, SLC35B1, DDX39A, CORO1C, PTCD1, RRP1, HNRNPH3, CEBPZ, RBM17, TSEN54, FGFR1OP2, TTC5, SERP1, BTG3, TUBA4A, DNAJA2, ARGLU1, CDC45, HNRNPL, TMED9, EIF4A2, PSMB5, ELOA, RPL41, AP3D1, EPHA2, ARHGEF12, IARS1, SPIN1, TRA2A, MIEF1, VPS51, TRIP10, POLR1C, PRPF8, CYCS, JOSD1, DDX24, FBXO7, API5, HYOU1, PTGES2, ZBTB10, ATP5F1B, EXOSC3, OSBP, TRIM28, EIF4A3, CD46, CCT5, PANX1, MSI2, RPL13, UBE2D3, NDUFA8, SDF2L1, CDC6, PNP, SAFB, TMBIM1, MRPL19, SYVN1, SAT2, TNFAIP3, PLOD3, GTF2F1, NCK1, SPOP, RNH1, B4GALT3, EZR, TNFRSF10B, MRPL51, PARP2, TOP2A, CCNK, ARCN1, PSMD11, UGCG, SREK1, RLIG1, HIF1A, SLC35F2, SPATS2, BUD31, ATP5F1C, HNRNPU, INO80, MED13, SNRPB, SMARCE1, HSPH1, DMKN, ILRUN, FBXO5, CREB3, DHX9, DHPS, CACYBP, PFAS, BOD1, TMEM259, DDX23, ACTR3, TNIP2, EIF1AX, RNF4, PDCD6, PRMT5, PATL1, GDE1, NUP58, CKB, RPL28, EMG1, PPP6C, MRPL28, SYNCRIP, HEATR1, ZBTB35, RPL14, TIMM23, NIT2, LPCAT4, TIMELESS, USF1, ANXA2, CASP2, NOP53, ARHGAP5, WDR82, EFNB2, RPL30, RRP7A, WSB1, CKAP5, RNASEH1, KPNA6, BIRC2, STK16, SPATA20, PSMC2, SBDS, DKK1, MLX, WDR1, RPS2, TUBB4B, TCERG1, CCNE1, CSNK1D, NOP2, TMEM183A, ARHGAP29, CREBZF, PCGF3, KRT8, SPAG5, PTGES3L-AARSD1, CIRBP, ACADVL, SERBP1, COX16, HSD17B10, NLE1, PRRC2B, UBE2T, PIH1D1, MTA1, RPS16, VIM, RBM25, ESS2, RBM8A, REPIN1, KIF23, SHROOM3, SRP68, EWSR1, GCLC, GRSF1, UBE2J1, METTL3, NUP88, RPL7A, TPR, TPX2, PREB, DKC1, CPNE1, SCD, PSMB4, ODC1, LAS1L, MCM4, BMI1, YY1, RIOK1, NUP50, THBS1, ETS2, UTP15, COASY, DUSP5, RBM5, ARHGAP11A, MARK2, DNAJC8, C6orf62, ZSCAN25, RAP1B, GSPT1, EIF4A1, YAP1, NSMF, DNAJB11, MALSU1, MSTO1, RPL4, NTMT1, STX10, MFF, HSF1, NSD1, SMPD4, PCNX3, ZNF24, CELF1, FTSJ1, EIF1AD, PRC1, BUB3, ZNF217, HMGN2, HMBS, BAP1, EIF2B2, PSMC4, NXF1, SSB, EIF3H, EIF3F, RPS12, ATP2A2, CLUH, PTP4A1, RRM2, NARF, NUP62, RPS26, MCM7, POM121C, ALDOA, SMG5, MTX1, NUMA1, CHTOP, TUFT1, RPL17, USP14, TP53BP2, GLG1, NEK7, TCEAL9, UCK2, HTATSF1, NCOA4, PA2G4, SERF2, MAP2K3, RIOK2, TRIP6, C19orf53, RPS27A, WDR3, KRT18, HAX1, BHLHE40, POLR1E, ZFAND1, KIF22, WEE1, SET, ARF1, SOD2, MARK3, PTTG1, SS18, ARHGEF2, UBR7, SUGT1, PDZD8, SART1, RANBP1, LRRC59, BROX, MTA2, NRBP1, DCAF13, TATDN2, SMYD2, MDM2, ATP6V0B, PQBP1, RPS3, TNPO2, MKNK2, POLE, FDFT1, PSMA7, KRT80, ST13, AP1G2, NCAPD2, SKA2, ZDHHC7, ERRFI1, PSMA4, CAPZA2, HCCS, TMEM106C, PAFAH1B1, SLC3A2, ALKBH5, CCT2, CHMP2A, IMP4, ATAD2, PSMD13, RETREG2, UBE2N, CDC42SE1, COX20, PCBP2, DNAJC21, MYG1, ACIN1, KIF11, PELP1, ABHD17A, G2E3, MYBBP1A, CHMP2B, MCM3, CTPS1, INO80B, MRPS2, KRR1, CFAP20, TES, ZWINT, SAP30BP, NOL6, KAT2A, CARS2, ZMAT2, POLR2C, GBA1, EIF4G2, COPB2, DDX5, TIMM17A, SLC25A39, RFK, NOLC1, RAD21, HMG20B, DUS1L, COMMD4, SCYL1, IDI1, INTS13, XPOT, ADAR, SIK1, TMEM222, RAN, RFNG, DDX51, SSRP1, CHD4, TPT1, RELA, PLEC, BCL2L2-PABPN1, EIF4B, GLUL, IRF2BP2, KRI1, ARF4, EREG, NFKBIA, ATP6V0E1, RBMX, HERPUD1, SLK, TIPIN, MRPL38, RPL15, NUP155, CALB1, RPL24, MRTO4, MRPL15, VTA1, METAP2, SUPT5H, PRPF40A, RTN4, UBE2G2, CNOT1, EIF3I, F3, USP8, RHOC, UBE2Q1, FASN, MRPL52, NDUFV3, MAP2K1, TAF1C, HSPD1, NUP54, SOD1, CLPTM1L, GNA12, CYREN, DUS3L, SF3B2, BMS1, DAPK3, EEF1B2, USP10, LSM14A, PRELID3B, C11orf24, ETF1, CDC37, TCP1, GTF3A, STOML2, RBFA, PSRC1, GPBP1, RANBP9, SRRM1, CAND1, SLC25A37, NMD3, UNC119, RPS20, NSA2, CDK4, MMS19, MTG1, KHSRP, HNRNPK, PSMD8, TIMM21, PYCR1, LRPPRC, GUK1, JTB, ILF2, KIF5B, CNOT3, MT1E, PSMC5, SHC1, HNRNPM, GNG5, SHMT2, PFDN2, AURKB, FIP1L1, KANSL2, APEX1, PFDN1, SF1, MTCH1, NFE2L3, RPS27, RPS6KB2, DDX41, LENG8, HDAC3, VEZT, RPN2, RPL7L1, PLK1, PSMD12, PAWR, RBM22, USP21, CDK2, ELOB, EIF5A, RSRP1, ID3, DRG1, MED15, PSMD14, NOM1, RPS21, CYTH2, RPS9, ADNP, SRSF7, DUT, NSUN5, SRRT, DDX3X, PCSK7, E2F4, GFUS, MAEA, CERS2, NCBP3, ZNF146, MRPS22, ZNF3, RBM26, MKI67, CCDC6, CLK3, PRKCSH, TBL2, JMJD6, SNRPD1, KPNA4, DDX47, GGA3, BCLAF1, RPL3, PGAM1, MRPL55, SAT1, PLK2, CKAP2, SMARCC2, ECT2, FLII, GRN, VCP, NAA15, PXMP2, MYL6, CLINT1, CSNK1A1, VPS28, MCM2, GMPR2, RPL37A, IMPDH2, IRF3, LDLR, GTF3C4, OLA1, DBF4, NOSIP, DBNDD2, MRPS35, MRPS11, NFYA, ADD1, CHMP7, DYNLL1, SMC2, ZC3H18, HP1BP3, UBA52, MLEC, EIF3B, G3BP1, UBE2K, PRPF38A, RTRAF, AZIN1, MBNL1, BZW2, BAZ1A, KLC2, GTPBP2, TIMM50, NPM1, GMPPA, CYB5A, IST1, PSMC3IP, ARID4B, BCL9L, RAB4A, PHF12, NUF2, EXOSC8, NUCLEOLIN, PSMA6, YTHDF2, SRSF1, FTH1, FBXW5, TIPARP, SNRPB2, EGLN1, U2AF1, BTF3, CTCF, MBD2, PAXBP1, RPS19, RNF145, UBXN1, PCNA, SPTBN1, MED17, SLAIN2, ADM, NUAK2, DDX55, NIFK, USF2, SHOC2, IFFO2, PITPNB, FAHD2A, PLEKHG3, GPS2, FARSA, METTL17, IPO7, ZYX, OGFOD1, EBNA1BP2, EIF3A, MDH2, CCDC43, NSUN2, SSR3, POLR2G, ANKRD13A, ZSCAN29, TFAM, PSMD7, NADK2, UBE2C, COX4I1, HDAC7, EIF3G, HNRNPF, NOP58, SNRPG, NFKB2, AMD1, RPL9, PTBP3, PXN, SURF6, FIS1, KDM5C, CCDC51, EIF3D, EIF3M, HNRNPC, TRIM8, NABP2, GUSB, PAGR1, CCT6A, RPL13A, SEC62, SGO1, ACTB, NRAS, KLHL42, ATXN2L, NAMPT, EDC4, MET, MRPS23, LDHB, UQCRQ, DYNC1H1, CSDE1, VDAC2, RPS4X, PSMD2, PPP2R2A, UHRF1, WDR73, YBX3, MMADHC, ASB7, BYSL, SNRNP200, RPL10, TIMM44, CDCA5, MRS2, PRPF4, SMC3, GPS1, ATP6V1B2, DCXR, SPTAN1, CLK1, PTGES3, CCDC59, PRPF3, GPRC5A, CDCA8, CCNL2, RPA2, CDK5RAP3, MSL1, CSK, SINHCAF, PSMD4, DNAJB6, BRIX1, ARL6IP4, POGZ, ZRANB1, HMGB3, HSPA9, RPS15, THAP12, SNW1, PFKL, PPP4R3A, CALM3, ABCF3, HNRNPH1, DNAJA1, DCTN1, DHX15, CCDC9B, DHX8, BLTP2, NT5DC2, ELP2, SHISA5, MRPS30, SRSF11, MGAT4B, YDJC, DDX21, SLC25A11, FXR1, RPL31, PPP4R2, WTAP, CTDNEP1, PFKFB3, UBTF, CRKL, WDR43, HSPA5, ILF3, LARP1, AKIRIN1, TIMM8B, CUTC, PPHLN1, RNF181, CDCA3, MISP, RAD23B, PPIA, CALR, TARS1, GNL2, G3BP2, NOP56, THAP7, POLDIP3, KIF18B, SLC5A6, HNRNPA1, CNOT8, ZC3HAV1, ZNF593, TMOD3, RND3, NACA, GAPDH, LMO7, PTBP1, ANXA1, GABARAP, HMGXB3, AP1G1, CDK12, POLE3, AP3M1, NDUFS7, TSC22D2, UGT8, POLR2B, NUP153, EMD, RPS3A, CSF1, EIF6, TSFM, GRINA, CHORDC1, SIRT7, CYBA, YME1L1, SUPV3L1, POLG, U2AF2, RPL26, RPL12, RPS7, SUPT6H, FOSL1, GNAS, ARFGAP1, WDR4, MED6, SMAD5, H3-3B, B3GALNT2, CAMLG, NOL8, EIF2B4, ITPA, FKBP2, NUDT21, FRS2, GBF1, ATP1B3, PSMA2, LAMB3, MCL1, MAPK6, CCT4, PSMC6, MLF2, RSRC2, RAB1A, CCNL1, C5orf22, BAZ2A, CCNH, B4GALT5, TRMT112, TNFAIP2, GET4, GPBP1L1, SRSF4, REX1BD, TRAF4, SUGP2, RPS11, SAV1, ATP6V1D, YRDC, MTIF2, SAR1A, EIF5, UNC50, FAT1, SPINT2, PHB2, PDHB, RPL10A, KMT2B, GGA2, NAA50, ITPRID2, MUS81, YWHAE, CLPX, C1QBP, UPP1, ABT1, NDUFV2, ZFAND5, DPP7, RPRD2, ARL16, CMC2, LDB1, WDR75, SLC20A1, SRP14, ATP13A1, XBP1, ZC3H11A, BRD9, WAC, KARS1, MSANTD3, CCDC137, LUC7L2, GPATCH4, BCKDK, ENC1
